Paper: PMC8553341
Source: Rummagene, which extracts columns of genes from supplementary tables. Genes are given as human symbols even where the study used another organism, and not in the table's order.

Column: elife-70753-fig3-data1.xlsx-FC1_4-Figure_3_-_Source_data_1_List_of_genes_selected_as_defective_decidualization_signature_in_sPE_120_DEGs_with_FDR_0_05_and_FC_1_4; elife-70753-fig4-data1.xlsx-FC1_4-Figure_4_-_Source_data_1_List_of_genes_selected_as_defective_decidualization_signature_in_sPE_120_DEGs_with_FDR_0_05_and_FC_1_4
Caption: (Robinson et al., 2010). The input genes were those 120 included in the fingerprinting (**Figure 3—source data 1**)  List of genes selected as defective decidualization signature in severe preeclampsia (sPE) (120 differentially expressed genes [DEGs] with false discovery rate [FDR] < 0.05 and fold-change [FC] ≥ 1.4)
Genes (115): AASS ADAMTS14 ADRA2B ANO7 AQP9 ARSI ASPNAT AUNIP BIRC5 C2CD4C CBLN1 CCL20 CCN4 CCNB1 CCNB2 CDC20 CDC25C CDC45 CDH2 CDH24 CDT1 CENPH CNTN1 COL22A1 COL9A1 CPM CXCL2 CXCL3 CXCL8 DEPDC1 DERL3 DPP10 E2F1 E2F7 ECEL1 EDAR EDN2 EGR2 EGR3 ENC1 EXO1 FAM222A FBN2 FBN3 FGF1 FILIP1 FJX1 FOLH1 FOSL1 GGH GINS2 GJB3 GRAMD1C IGFN1 IHH IL6 ITIH5 KCNK15 KCNN1 KLK2 KMO LAMA1 LAMP5 LINGO4 LIPI LPIN3 MAD2L1 MDK MMP1 MMP11 MMP3 MMP7 MND1 MSX2 MTUS2 MYBL2 NKD1 NPTX1 NR4A3 NREP NTM OVGP1 PAG1 PBK PFKFB4 PMAIP1 POC1A PODXL2 POSTN PRRG3 PTTG1 RAB3B REEP2 RIMBP2 RIMS2 RIMS4 RNASEH2A RND1 RTKN2 SFRP4 SKA3 SLCO4C1 TIPIN TK1 TMEM215 TMSB15A TNF TNFAIP3 TUBB2B UBE2T UCN2 UHRF1 VASH2 XRCC2 ZNF367
